Gene lists read by software from the paper's tables and supplementary files (Rummagene). Names were converted to human gene symbols, whatever the organism studied; row order is not kept.

Genes (13): ABRAXAS1, BTN2A1, FGFR2, FMNL3, KCNN4, LSP1, LYPD5, MAP3K1, MIER3, RUMY2, SRGAP2C, TNNT3, ZNF404
Column: 13073_2022_Article_1152.nxml--Stable_gene_ID
Caption: Two genes, MAP3K1 and FGFR**2**  Support for a Role in Cancer for the 14 Associated Genes. Prior supportive evidence for genes associated with breast cancer in the aggregation test was based on presence of pathogenic cancer mutations in those, based on ClinVar and curated genetic reference database Genetics Home Reference and aggregation database Malacards. In addition, hit genes were queried in the COSMIC Cancer Gene Census databaseGeneFAM72BNOAC058822.1ABRAXAS1aMAP3K1BTN2A1FGFR2TNNT3FMNL3KCNN4

Genes (8): ABRAXAS1, BTN2A1, FGFR2, FMNL3, KCNN4, MAP3K1, RUMY2, TNNT3
Column: 13073_2022_Article_1152.nxml--Gene; 13073_2022_Article_1152.nxml--Causal_evidence_in_breast_cancer

Genes (14): ABRAXAS1, BTN2A1, ESR1, FGFR2, FMNL3, KCNN4, LSP1, LYPD5, MAP3K1, MIER3, RUMY2, SRGAP2C, TNNT3, ZNF404
Column: 13073_2022_1152_MOESM1_ESM.docx-5-Unnamed_1; 13073_2022_1152_MOESM1_ESM.docx-5-Unnamed_2
Caption: We used data on **1**  Additional file 1:Table S1. Cohort Descriptives. Table S2. Included BCAC studies. Table S3. Number of genes analysed per cohort. Table S4. Genomic inflation in burden analysis. Table S5. Model covariates per cohort. Figure S1. QQ-plots of burden analysis. Figure S2. QQ-plots for meta-analysis. Figure S3. Regional plots for significantly associated genes. FAM72B, SRGAP2C, AC058822.1, ABRAXAS1, MAP3K1, MIER3, BTN2A1, FGFR2, TNNT3, LSP1, LYPD5, KCNN4, ZNF404. Table S6. All Cohort Meta-Analysis. Table S7. Suggestive Associations in Diverse Ancestries. Table S8. Prior Evidence for Suggestive Associations in Diverse Ancestries. Figure S4. Regional plot for gene ESR1. Figure S5. Regional plot for gene CBLB. Table S9. Ethics committees that provided approval for the contributing studies

Genes (9): ANKRD28, CBLB, COLQ, FAM53B, IGLON5, MRRF, RBM18, SIGLECL1, TRIM49
Column: 13073_2022_1152_MOESM1_ESM.docx-6-Stable_Gene_ID; 13073_2022_1152_MOESM1_ESM.docx-6-Gene; 13073_2022_1152_MOESM1_ESM.docx-7-Unnamed_1

Paper: PMC9878779
